Gene lists read by software from the paper's tables and supplementary files (Rummagene). Names were converted to human gene symbols, whatever the organism studied; row order is not kept.

Genes (6): ACLY MME NDUFAB1 GNE LGMN RGN
Column: entropy-27-00661.nxml-Table_3-Unnamed_0; entropy-27-00661.nxml-Table_5-Unnamed_0

Paper: PMC12294764
